Paper: PMC11629178
Gene lists read by software from the paper's tables and supplementary files (Rummagene). Names were converted to human gene symbols, whatever the organism studied; row order is not kept.

Column: BLOODA_ADV-2024-013414-mmc1.xlsx-Table_S2-Table_S2_M-CHIP_genes_and_classification_rules_from_Niroula_Nat_Med_2021_27_1921
Genes (56): RAD21 IDH2 PDS5B TP53 KRAS NF1 CALR PHF6 SUZ12 CTCF PRPF8 CREBBP RUNX1 STAG2 PRPF40B PPM1D SRSF2 GATA2 CSF3R SF3B1 SETBP1 NRAS CBL ZRSR2 GNAS EP300 BCORL1 SMC3 BCOR CEBPA JAK2 MPL FLT3 EED KDM6A EZH2 PTPN11 IDH1 SMC1A NPM1 KIT GNB1 ETNK1 DNMT3A ASXL2 CUX1 ASXL1 ETV6 PHIP U2AF1 BRCC3 WT1 TET2 IKZF1 BRAF SETD2
